Source: Rummagene, which extracts columns of genes from supplementary tables. Genes are given as human symbols even where the study used another organism, and not in the table's order.

Genes (6): CD274, CR2, PDPN, CR1, FCER2, CD68
Column: mco-13-04-02093.nxml--Marker
Caption: sheath tumour (Fig. 1; H&E micrographs). Immunohistochemistry confirmed the suspected diagnosis of a FDCS (**Table I**)  Immunohistochemical resultsCD23CD21CD35PD-L1D2-40CD68EMAVimentinS100CKMib-1 (in hot spot areas), %

Paper: PMC7403804
